Paper: PMC1413567
Gene lists read by software from the paper's tables and supplementary files (Rummagene). Names were converted to human gene symbols, whatever the organism studied; row order is not kept.

Column: pbio.0040113.st001.doc-0-Table_1S
Caption: consideration the false positive associations resulting from multiple tests of the 66 SNP ( **Table S1**)  Genes and Their Associated SNP Genotyped for This StudyThe reported values are percent in Control/Proband and its significance of the change ( p-Value). After Bonferroni correction only CETP-VV and APOC-3 CC remain significant ( p < 0.0066). (135 KB DOC)  Click here for additional data file
Genes (34): ADD1, ADRB2, ADRB3, AGT, AGTR1, APOA4, APOB, APOC3, APOE, CBS, CETP, F2, F5, F7, FGB, GNB3, ICAM1, ITGA2, ITGB3, LDLR, LIPC, LPA, LPL, LTA, MMP3, MTHFR, NOS3, NPPA, PON1, PON2, PPARG, SCNN1A, SELE, TNF
